Paper: PMC12568645
Gene lists read by software from the paper's tables and supplementary files (Rummagene). Names were converted to human gene symbols, whatever the organism studied; row order is not kept.

Column: 41589_2025_1974_MOESM3_ESM.xlsx-Fig2C-GG_ADPr-peptides-Gene_names
Genes (8): H2BC13 H2BC5 MACROH2A1 MAP6D1 NPM1 PARP1 PGD UBXN6

Column: 41589_2025_1974_MOESM3_ESM.xlsx-Fig2C-LRGG_ADPr-peptides-Gene_names
Genes (10): BCLAF3 H1-2 H1-4 H2BC11 H2BC13 H2BC14 H2BC3 H2BC5 MAP6D1 PARP1

Column: 41589_2025_1974_MOESM3_ESM.xlsx-Fig3D-Gene_names
Genes (867): ABLIM1 ACIN1 ACTB ACTG1 ACTL6A ACTN1 ACTN4 ACTR2 ACTR3 ADAR ADPRHL1 AFF4 AHNAK AKAP8 ALDOA ALYREF ANAPC1 ANAPC2 ANAPC7 ANKRD17 ANKS3 AP3B1 AP3D1 AP3M1 AP3S1 APC APOBEC3C ARGLU1 ARHGEF17 ARID2 ARL6IP4 ARPC3 ARPC4 ARPC5L ASCC3 ASH2L ASPH ATAD2 ATAD3B ATP5F1A ATP5F1B AURKAIP1 BAG2 BCAS2 BCLAF1 BEND3 BMS1 BNC2 BOP1 BRD2 BRD3 BRD4 BRIX1 BRMS1L BRPF3 BUB3 BYSL C11orf98 C1orf35 C8orf33 CACNA2D1 CALD1 CAPRIN1 CAPZA1 CAPZA2 CAPZB CASC3 CAV1 CAVIN1 CBX2 CBX3 CCAR1 CCDC86 CCDC9B CCNT1 CCT3 CCT8 CD2BP2 CDC23 CDC26 CDC27 CDC5L CDC73 CDK12 CDK9 CEBPZ CENPB CETN2 CHCHD3 CHD1 CHERP CHLSN CHTOP CKAP4 CLTA CLTB CLTC CNN3 CNOT12 COPA COPB2 CORO1C COX6A1 CPSF1 CPSF2 CPSF3 CPSF6 CPSF7 CRYAB CSNK2A2 CSNK2B CTBP2 CTR9 CUL9 CWC22 DAP3 DBN1 DCD DDOST DDX1 DDX17 DDX18 DDX20 DDX21 DDX23 DDX24 DDX27 DDX28 DDX31 DDX41 DDX42 DDX46 DDX5 DDX50 DDX51 DDX54 DDX6 DERL1 DGCR8 DHRS2 DHX15 DHX30 DHX57 DHX8 DHX9 DKC1 DLG5 DMAP1 DNAJA1 DNAJA2 DNAJC10 DOCK7 DPY30 DROSHA DSG2 DTX3L DYNLL1 EBNA1BP2 EDC4 EEF1D EEF1G EEF2 EFTUD2 EIF2S1 EIF2S2 EIF3A EIF3B EIF3D EIF3E EIF3F EIF3G EIF3H EIF3I EIF3K EIF3L EIF3M EIF4A3 EIF4G1 EIF6 ELAVL1 ELOB EMD EPB41L2 ERAL1 ERH ERLIN1 ERP44 ETV6 EVA1A EXOSC1 EXOSC10 EXOSC2 EXOSC3 EXOSC4 EXOSC5 EXOSC6 EXOSC7 EXOSC8 EXOSC9 EZHIP FAM120A FAU FBL FBLL1 FHL3 FIP1L1 FLII FLNA FLNB FMR1 FRYL FTSJ3 FUS FXR1 FXR2 G3BP1 GAPDH GEMIN4 GIPC1 GLIPR2 GNAI1 GNAI2 GNAI3 GNAO1 GNB1 GNG12 GNG5 GNL3 GOLGA4 GPATCH4 GPC1 GRSF1 GRWD1 GSN GTF3C1 GTF3C2 GTF3C4 GTF3C5 GTPBP4 H1-0 H1-1 H1-10 H1-2 H2AC21 H2BC11 H4C1 HACD3 HCFC1 HDAC1 HDAC2 HDGFL2 HDLBP HELZ2 HERC2 HEXIM1 HMBOX1 HMG20A HNRNPA0 HNRNPA2B1 HNRNPA3 HNRNPAB HNRNPC HNRNPD HNRNPDL HNRNPF HNRNPH1 HNRNPH2 HNRNPH3 HNRNPK HNRNPL HNRNPM HNRNPR HNRNPU HNRNPUL1 HNRNPUL2 HOMER3 HP1BP3 HSBP1 HSD17B10 HSP90AA1 HSP90AB1 HSPA5 HSPA8 HSPA9 HSPB1 HSPD1 HTATSF1 IGF2BP2 IK ILF2 ILF3 IMMT IMP4 IMPDH2 ING2 INO80 IQCE IWS1 JMJD6 KAT5 KATNAL2 KHDRBS1 KHSRP KPNA2 KRI1 KRR1 KRT17 KRT18 KRT8 KRT9 KTN1 LACTB LAMTOR1 LARP1 LARP4 LARP7 LAS1L LDHA LEO1 LGALS1 LIG3 LIMA1 LIMCH1 LLPH LMO7 LRCH4 LRRFIP2 LSG1 LTV1 LUC7L LUC7L2 LUC7L3 LUZP1 LYAR LZTS2 MAGEA10 MAGEB2 MAGEC1 MAGED2 MAGOH MAGOHB MAPK1 MATR3 MAX MCAT MCM3 MCM5 MCM6 MDN1 MEAF6 MED1 MED14 MED16 MED17 MED21 MED23 MED24 MED30 MED4 MED8 MED9 MEPCE MFAP1 MIOS MLKL MLLT1 MOV10 MOXD1 MPRIP MRPL11 MRPL12 MRPL15 MRPL17 MRPL18 MRPL19 MRPL38 MRPL4 MRPL41 MRPL43 MRPL49 MRPL53 MRPL54 MRPS10 MRPS11 MRPS12 MRPS14 MRPS15 MRPS16 MRPS17 MRPS18B MRPS2 MRPS21 MRPS22 MRPS23 MRPS24 MRPS25 MRPS26 MRPS27 MRPS28 MRPS31 MRPS33 MRPS34 MRPS35 MRPS5 MRPS6 MRPS7 MRPS9 MRTO4 MT-CO2 MTPAP MTREX MYBBP1A MYH10 MYH14 MYH9 MYL6 MYL6B MYL9 MYO18A MYO1B MYO1C MYO1D MYO6 NAP1L1 NAT10 NCBP1 NCBP2 NCBP3 NCOA5 NDUFB5 NEGR1 NEXN NGRN NHP2 NKRF NOA1 NOC2L NOL12 NOL6 NOL9 NOLC1 NONO NOP10 NOP16 NOP53 NOP56 NOP58 NPM1 NPM3 NSA2 NSD2 NUCLEOLIN NUDT21 NUMA1 P4HA1 P4HB PABPC4 PABPC4L PABPN1 PAF1 PARD3 PARP1 PARP12 PARP9 PBRM1 PCBP1 PCBP2 PCNA PDCD11 PDIA6 PDLIM4 PELP1 PES1 PFN1 PGAM5 PHF14 PHF5A PKM PLEC PLEKHG3 PLOD1 PML PNN POLR1E POLR1G POLR2A POLR2B POLR2C POLR2D POLR2E POLR2F POLR2H POLR2I POLR2J POLR2K POLR2L POP1 PPHLN1 PPIA PPIG PPIH PPM1G PPP1CA PPP1R12A PPP1R18 PPP1R9B PPP2R1A PQBP1 PRDX1 PRKDC PRKRA PRMT1 PRNP PROCR PRP4K PRPF19 PRPF3 PRPF38B PRPF4 PRPF40A PRPF6 PRPF8 PRR11 PTBP1 PTBP3 PTCD3 PUF60 PUM3 PWP1 RAB11FIP1 RACK1 RAD18 RAE1 RAI14 RALY RANBP2 RARS2 RBBP4 RBBP6 RBBP7 RBM10 RBM12B RBM14 RBM15 RBM17 RBM22 RBM25 RBM3 RBM34 RBM39 RBM5 RBM8A RBMX RBMXL1 RCC2 RCL1 RECQL5 RFC2 RFC3 RFC4 RFC5 RIOX1 RLF RNF114 RNF40 RNPC3 RNPS1 RPL10A RPL11 RPL12 RPL13 RPL13A RPL14 RPL15 RPL17 RPL18 RPL18A RPL19 RPL21 RPL22 RPL23 RPL23A RPL24 RPL26 RPL26L1 RPL27 RPL27A RPL28 RPL29 RPL3 RPL30 RPL31 RPL32 RPL34 RPL35 RPL35A RPL36 RPL36A RPL36AL RPL37 RPL37A RPL38 RPL4 RPL5 RPL6 RPL7 RPL7A RPL7L1 RPL8 RPL9 RPLP1 RPLP2 RPN1 RPN2 RPS11 RPS12 RPS13 RPS14 RPS15 RPS15A RPS16 RPS17 RPS18 RPS19 RPS2 RPS20 RPS21 RPS23 RPS24 RPS25 RPS27 RPS27L RPS28 RPS29 RPS3 RPS3A RPS4X RPS5 RPS6 RPS7 RPS8 RPS9 RPSA RPUSD3 RRP12 RRP7A RRP8 RRP9 RSBN1L RSL1D1 RSRC2 RTCB RTF1 RTRAF RUVBL1 RUVBL2 S100A10 S100A11 SAFB SAFB2 SAMM50 SAP130 SAP18 SAP30 SART1 SCAF1 SCAF11 SDC4 SEC13 SEC16A SEC61B SEC61G SEH1L SERBP1 SERPINH1 SETD1A SETD2 SF1 SF3A1 SF3A2 SF3A3 SF3B1 SF3B2 SF3B3 SF3B4 SF3B5 SF3B6 SFPQ SIN3A SKIC8 SKP1 SLTM SLX4 SMARCA4 SMARCC2 SMARCE1 SMC1A SMN1 SMU1 SNAP23 SNRNP200 SNRNP27 SNRNP40 SNRNP70 SNRPA SNRPA1 SNRPB2 SNRPC SNRPD1 SNRPD2 SNRPD3 SNRPE SNRPF SNU13 SNW1 SON SPECC1L SPOUT1 SPTAN1 SPTBN1 SQSTM1 SRCAP SREK1 SRP19 SRP54 SRP68 SRP72 SRP9 SRPK1 SRPK2 SRRM1 SRRM2 SRRT SRSF1 SRSF10 SRSF11 SRSF2 SRSF3 SRSF4 SRSF5 SRSF6 SRSF7 SRSF9 SSR4 SSRP1 STAU1 STAU2 STOML2 STRAP SUB1 SUDS3 SUGP2 SUPT16H SUPT5H SUPT6H SURF6 SVIL SYNCRIP TAF10 TAF12 TAF15 TAF2 TAF4 TAF5 TAF6 TAF8 TARDBP TASOR TBL2 TCOF1 TEX10 TFAM THOC1 THOC2 THOC3 THOC5 THOC6 THOC7 THRAP3 TJP1 TJP2 TMOD3 TOE1 TOP1 TOP2A TOP2B TP53BP1 TPM1 TPM3 TPM4 TRA2A TRA2B TRIM27 TRIM28 TRIM32 TRUB2 TSLIG3A TSPAN10 TSR1 TUBB TUBB3 TUBB6 TUFM U2AF1 U2AF2 U2SURP UBR5 UBTF UHRF1 UPF1 URB1 URB2 USP34 USP39 UTP18 UTP25 VAMP5 VAPA VCP VDAC2 VIM VIRMA VPS72 WBP11 WDR11 WDR12 WDR18 WDR24 WDR26 WDR36 WDR70 WDR82 WTAP XPC XRCC1 XRCC5 XRCC6 XRN2 YARS2 YBX1 YBX3 YLPM1 YTHDC1 YTHDF2 YWHAB YWHAG YWHAH YWHAZ ZBTB1 ZC3H13 ZC3H18 ZC3H4 ZC3HAV1 ZCCHC3 ZCCHC8 ZCRB1 ZFR ZMYM2 ZMYM3 ZMYM4 ZNF207 ZNF326 ZNF592 ZNF622 ZNF638 ZNRD2 ZRANB2
